Gene lists read by software from the paper's tables and supplementary files (Rummagene). Names were converted to human gene symbols, whatever the organism studied; row order is not kept.

Genes (287): ACYP1 ADAM17 ADCY9 AFF4 ALDH9A1 AP3M2 AP5M1 APOL6 ARF6 ARRB2 ARRDC3 ARSJ ASB1 ATG2B ATM ATP2B1 ATP8B1 ATXN7 BAZ2A BCL2 BLOC1S2 BMPR2 BTBD3 C2orf69 CADPS2 CAPRIN2 CARM1 CBX4 CCDC88C CCL22 CCNG1 CCNK CCNQ CDC50A CDX2 CENPO CHCHD7 CHD9 CHMP2B CIAO2A CLCC1 CPEB4 CPOX CSNK1A1 CUL5 DAZAP2 DCAF4 DCBLD2 DDIT4 DDX3X DDX52 DPYSL2 DRAM1 DRC9 DUSP5 DYNC1LI2 EED EFCAB14 ELK4 EMSY EN2 EPS15 EPS8 ETS1 FAM13A FAM3C FBXO11 FHIP1B FKBP14 FKBP1A FKBP1C FNDC3B FOXL1 FSD1L G3BP2 GATA6 GIGYF1 GJB7 GK5 GNS GOLGA1 GOLGA8B GOT1 GRK2 GSKIP GTPBP3 H1-0 H3C4 HECW2 HEPHL1 HFM1 HIGD2A HMGA2 HNRNPH1 HSP90B1 HSPA1B ID4 IL1A IL2 IL7 INCENP INO80D IPO5 IRAK1BP1 ISCA1 KDM5A KIF2C KIF3B KIT KLF6 KLHL15 KLHL24 KMT2E KPNA1 KRABD4 KRAS LAPTM4B LATS2 LBR LCLAT1 LDLR LMAN1 LONRF1 LPCAT1 LRRC8D MAN1A2 MAP3K3 MEAK7 MECP2 MIDEAS MIGA2 MRPL34 MRPS14 MST1 MTUS1 MTX3 NAA50 NCAPG NCOA3 NCOA7 NDRG2 NHLRC3 NIN NLK NMT2 NOTCH2 NOTCH4 NPM3 NR6A1 NSD2 OSBPL3 OTUD1 PALS1 PBRM1 PDIA6 PDK3 PEBP1 PER2 PGAP1 PHC3 PHOX2B PLPP3 PMAIP1 PNKD PNRC2 PPP2R5E PRAMEF11 PRAMEF15 PRAMEF26 PRAMEF4 PRAMEF9 PRAP1 PRKCD PRRC2C PSME3IP1 PTBP3 PTEN PTGR3 PTPDC1 PURB RAB2B RAN RAP1B RBM25 RCOR1 RESF1 RGS16 RHOG RLF RLIM RNF187 RNF6 RNMT RP2 RPL13A RPS6KA3 RSBN1L RSF1 SAV1 SCAMP2 SCD SCN8A SGMS1 SHOC2 SIPA1L1 SIRT1 SLC10A7 SLC19A2 SLC25A25 SLC25A37 SLC35G2 SLC35G3 SLC38A2 SLC7A1 SMCR8 SORT1 SPIRE1 SPTLC3 SRGN SSX2IP ST8SIA4 STAG1 STX2 SUV39H2 TBC1D13 TBC1D7 TBL1XR1 TEF TENT4B TFRC TGFBR1 TGFBR2 TGFBRAP1 TIAL1 TMCC1 TMEM94 TMF1 TNPO1 TNRC6B TOPBP1 TRIM2 TSG101 TTPAL TUB TUBB TUBB2A UBR7 ULK1 UNC5B VCAM1 WASHC5 WDFY3 WDR72 XPNPEP3 ZBTB33 ZBTB4 ZC3HAV1L ZDHHC15 ZFAND6 ZFP36L1 ZFP36L2 ZFP69B ZNF107 ZNF121 ZNF136 ZNF23 ZNF253 ZNF266 ZNF268 ZNF415 ZNF439 ZNF440 ZNF449 ZNF487 ZNF556 ZNF597 ZNF616 ZNF664 ZNF667 ZNF669 ZNF699 ZNF780B ZNF791 ZNF829 ZNF83 ZNF844 ZNF846
Column: mcr-22-0271_table_s5_suppst5.xlsx-hsa-miR-181c-5p-Target_Gene; mcr-22-0271_table_s5_suppst5.xlsx-hsa-miR-181c-5p-Target_Gene_1
Caption: circDDIT4 as miRNA sponge target genes  Click here for additional data file

Genes (283): ACYP1 ADAM17 ADCY9 AFF4 ALDH9A1 AP3M2 AP5M1 APOL6 ARF6 ARID3B ARRB2 ARRDC3 ARSJ ASB1 ATG2B ATM ATP2B1 ATP8B1 ATXN7 BAZ2A BCL2 BLOC1S2 BMPR2 BORA C20orf173 C2orf69 CADPS2 CAPRIN2 CARM1 CBX4 CCDC88C CCL22 CCNG1 CCNK CCNQ CDC50A CENPO CHCHD7 CHD9 CHMP2B CIAO2A CLCC1 CNOT9 CPEB4 CPOX CSNK1A1 CTC1 CUL5 DAZAP2 DCAF4 DCBLD2 DDIT4 DDX3X DDX52 DHRS4 DRAM1 DRC9 DUSP5 DYNC1LI2 EED EFCAB14 ELK4 EMSY EN2 ENO1 EP300 EPS15 EPS8 ETS1 FAM13A FAM241B FAM3C FBXO11 FCHO2 FHIP1B FKBP14 FKBP1A FKBP1C FNDC3B FOXL1 FSD1L G3BP2 GAB1 GIGYF1 GJB7 GK5 GNS GOLGA1 GOLGA8B GOT1 GRK2 GSKIP GTPBP3 H1-0 H3C4 HECW2 HEPHL1 HFM1 HIGD2A HMGA2 HMGB1 HNRNPH1 HRAS HSP90AB1 HSP90B1 HSPA1B ID4 IL1A INCENP INO80D IPO5 IRAK1BP1 KDM5A KIF2C KIF3B KLHL15 KLHL24 KMT2E KPNA1 KRABD4 LAPTM4B LBR LCLAT1 LDLR LMAN1 LONRF1 LPCAT1 LRRC8D MALT1 MAN1A2 MAP3K3 MARCHF4 MEAK7 MGMT MGRN1 MIDEAS MIGA2 MRPL34 MRPS14 MT-ATP6 MTUS1 MTX3 NAA50 NCAPG NCOA3 NCOA7 NHLRC3 NID2 NIN NMT2 NPM3 NR6A1 NRDC NSD2 OSBPL3 OTUD1 PALS1 PARD6B PBRM1 PBX2 PDHX PDIA6 PDK3 PEBP1 PER2 PGAM1 PGAP1 PHC3 PHOX2B PLPP3 PMAIP1 PNKD PNRC2 PPP2R5E PRAMEF11 PRAMEF15 PRAMEF26 PRAMEF4 PRAMEF9 PRKCD PRRC2C PSME3IP1 PTBP3 PTGR3 PTPDC1 PURB RAB2B RAN RAP1B RBM25 RCOR1 RESF1 RGS16 RHOG RLF RLIM RNF187 RNF6 RNMT RP2 RPL13A RPS14 RPS6KA3 RSBN1L RSF1 SCAMP2 SCD SCN8A SHOC2 SIPA1L1 SLC10A7 SLC19A2 SLC25A25 SLC25A37 SLC35G2 SLC35G3 SLC38A2 SLC7A1 SMCR8 SORT1 SPIRE1 SPTLC3 SRGN SSX2IP STAG1 STX2 SUV39H2 TBC1D13 TBC1D7 TBL1XR1 TEF TENT4B TFRC TMCC1 TMEM94 TMF1 TNPO1 TNRC6B TOPBP1 TSG101 TTPAL TUBB TUBB2A ULK1 UNC5B VCAM1 WASHC5 WDFY3 WDR72 XPNPEP3 ZBTB33 ZBTB4 ZC3HAV1L ZDHHC15 ZFAND6 ZFP36L1 ZFP36L2 ZFP69B ZNF107 ZNF121 ZNF136 ZNF23 ZNF253 ZNF266 ZNF268 ZNF415 ZNF439 ZNF440 ZNF449 ZNF487 ZNF556 ZNF597 ZNF616 ZNF664 ZNF667 ZNF669 ZNF699 ZNF780B ZNF791 ZNF829 ZNF83 ZNF844 ZNF846
Column: mcr-22-0271_table_s5_suppst5.xlsx-hsa-miR-181d-5p-Target_Gene; mcr-22-0271_table_s5_suppst5.xlsx-hsa-miR-181d-5p-Target_Gene_1
Caption: circDDIT4 as miRNA sponge target genes  Click here for additional data file

Genes (83): ABCC12 ABLIM1 ACVR1B ARF1 ARID1A BAMBI BCL2 BMPR2 CBFB CDKN1B CEP350 CERK COX15 CRIPT CSNK1A1 CTTN DDIT4 ERGIC2 FEM1C FOXO1 FXR1 GDNF GOLGA8A GOLGA8J GULP1 HCCS HECTD3 HMGB1 IDO1 KANK4 KIAA1191 KLF5 KMT2B LAMC1 MAGEA3 MAGEA6 MCL1 MED28 MESD MIMS2 MKNK2 MORC3 MOSMO MTDH NFE2L2 P2RY1 POLE3 PPM1D PRDX2 PTEN QTRT2 RAET1L REEP5 RPL7L1 RPS6KA5 RPS9 SATB1 SEPTIN8 SH3PXD2A SIX4 SKA2 SLAIN2 SLC10A3 SLC16A9 SMIM13 SNAI1 SNCA SNTB2 SS18 STAR TRIP10 TRUB1 ULBP2 UNKL USP28 USP6NL YKT6 ZBTB43 ZCCHC14 ZEB2 ZNF354B ZNF703 ZNFX1
Column: mcr-22-0271_table_s5_suppst5.xlsx-hsa-miR-153-3p-Target_Gene; mcr-22-0271_table_s5_suppst5.xlsx-hsa-miR-153-3p-Target_Gene_1
Caption: circDDIT4 as miRNA sponge target genes  Click here for additional data file

Genes (81): ACER2 ARL15 ATF7IP BLOC1S6 CCDC59 CCDC80 CDK17 CEP55 CNEP1R1 COL4A5 COX10 CREBZF CSNK1A1 CSRP2 DDIT4 DDX39B E2F2 EFHD2 ETNK1 FGF2 FICD FKBP14 FMC1-LUC7L2 FOXK2 FXN GFPT2 GGA3 GNAS GOLIM4 HLA-B HSD17B12 ID2 ITGA3 KMT2A LIN54 LUC7L2 MAP3K4 MCCC2 MCOLN2 MLF2 MTRF1L NACC1 NKAPD1 NOL10 OCIAD2 PAK4 PAQR5 PEDS1 PEDS1-UBE2V1 PHF8 PKM PNRC1 QKI RBM43 RGMB RGS17 SGPL1 SLC30A6 SMYD4 SOD2 STC2 SYNGR2 TAB2 TAF1D TMED5 TMEM161B TMEM18 TOR1AIP2 TSPAN3 UBE2V1 UCK2 UNC5C VPS33A VTA1 WDR17 WNK2 ZDHHC24 ZNF106 ZNF384 ZNF585B ZXDB
Column: mcr-22-0271_table_s5_suppst5.xlsx-hsa-miR-199b-3p-Target_Gene; mcr-22-0271_table_s5_suppst5.xlsx-hsa-miR-199b-3p-Target_Gene_1
Caption: circDDIT4 as miRNA sponge target genes  Click here for additional data file

Genes (545): ABCG2 ACAN ACOT12 ACYP1 ADAM17 ADCY9 AFF4 AFTPH AHR AIRIM AKAP12 ALDH1A1 ALDH9A1 AMMECR1 ANKRD1 ANKRD13C AP1M1 AP3M2 AP5M1 APOL6 ARF6 ARHGAP12 ARL6IP6 ARRB2 ARRDC3 ARSJ ASB1 ATF7IP2 ATG10 ATG2B ATG5 ATM ATP2B1 ATP6V0E1 ATP8A1 ATP8B1 ATXN7 BAG2 BAX BAZ2A BCL2 BCL2L11 BLOC1S2 BLTP2 BMP3 BMPR2 BPGM BRCA1 BRMS1L BTBD3 C1QTNF9 C2orf69 C8A CADPS2 CAPRIN2 CARM1 CBX4 CCDC6 CCDC88C CCL22 CCNG1 CCNK CCNQ CD4 CD46 CDC50A CDH13 CDKN1A CDKN1B CDX2 CEBPA CENPO CFI CHCHD7 CHD9 CHL1 CHMP2B CHRFAM7A CIAO2A CLCC1 COL16A1 COL27A1 COPS2 CPEB4 CPOX CSNK1A1 CST5 CTDSPL CTNNB1 CUL5 DAZAP2 DCAF4 DCBLD2 DCST1 DDIT4 DDX27 DDX3X DDX52 DNAJC7 DRAM1 DRC9 DUSP5 DUSP6 DYNC1LI2 E2F5 EED EFCAB14 EGR1 ELK4 EMSY EN2 ENAH EPHA5 EPS15 EPS8 EREG ETS1 EYA4 FAM13A FAM222B FAM3C FAM47B FAT1 FBXO11 FBXO28 FBXO33 FBXO34 FHIP1B FKBP10 FKBP14 FKBP1A FKBP1C FKBP7 FNDC3B FOS FOXL1 FRA10AC1 FSD1L FSIP1 FXYD6 G3BP2 GADD45G GANAB GATA6 GATAD2B GCNT1 GIGYF1 GJB7 GK5 GNAI3 GNS GOLGA1 GOLGA8B GOT1 GPD1L GPR137B GPR78 GPR83 GPRIN3 GRK2 GSKIP GSTM2 GTPBP3 H1-0 H3-3B H3C4 HACD3 HDAC6 HECW2 HEPHL1 HERC3 HEY2 HFM1 HIGD2A HIPK2 HMGA2 HMGB2 HNRNPAB HNRNPH1 HOOK3 HRAS HSD17B3 HSP90B1 HSPA13 HSPA1B HUWE1 ID4 IDS IFNG IFT38 IL1A INCENP INO80D INPP4B IPO5 IRAK1BP1 JCAD KAT2B KBTBD3 KCTD2 KCTD3 KDM5A KIF2C KIF3B KLF6 KLHL15 KLHL24 KLHL42 KLRC4 KMT2E KPNA1 KRABD4 KRAS LAMA3 LAPTM4B LBR LCLAT1 LDLR LFNG LGALSL LMAN1 LONRF1 LPCAT1 LPGAT1 LRRC17 LRRC8D LRRN3 LYSMD3 MACROH2A1 MADD MAN1A2 MAP2K1 MAP3K10 MAP3K3 MAP4K4 MAPK1 MAPK1IP1L MAZ MCL1 MEAK7 METAP1 MGAT5 MIDEAS MIGA2 MMP14 MOB1A MOB1B MOB3B MOSPD1 MRPL34 MRPS14 MT-ND2 MTCL1 MTMR12 MTMR3 MTUS1 MTX3 NAA50 NCAPG NCOA3 NCOA7 NFYB NHLRC3 NIN NKX3-2 NLK NMRK2 NMT2 NOL4 NOTCH1 NOTCH2 NPM3 NR6A1 NRAS NRP1 NSD2 NUDT12 NUP58 OCA2 OR11A1 OSBPL3 OTUD1 OTX2 PABPC1 PALS1 PBRM1 PBX3 PCDHA1 PCDHA10 PCDHA11 PCDHA12 PCDHA13 PCDHA2 PCDHA3 PCDHA4 PCDHA5 PCDHA6 PCDHA7 PCDHA8 PCDHAC1 PCDHAC2 PCDHB6 PCDHB8 PCLAF PDAP1 PDGFRA PDIA6 PDK3 PEBP1 PER2 PFKFB2 PGAP1 PGD PGR PHACTR2 PHACTR4 PHC3 PHLDA1 PHLPP2 PHOX2A PHOX2B PHPT1 PITPNB PLA2G4C PLAG1 PLCL2 PLPBP PLPP3 PLXDC2 PMAIP1 PNKD PNRC2 PPP1R9A PPP2R5E PPP3CA PRAMEF11 PRAMEF15 PRAMEF26 PRAMEF4 PRAMEF9 PRAP1 PRDX3 PRKCD PRKN PRLR PROX1 PRR4 PRRC2B PRRC2C PSME3IP1 PTBP3 PTEN PTGR3 PTGS2 PTPDC1 PTPN11 PTPN22 PTPRZ1 PUM1 PURB RAB2B RALA RAN RAP1B RASSF1 RASSF6 RBM25 RCOR1 RESF1 RGS16 RGS5 RHOG RLF RLIG1 RLIM RNF187 RNF2 RNF34 RNF6 RNMT ROPN1L RP2 RPL13A RPL14 RPS6KA3 RPS8 RSBN1L RSF1 RUNX1 S100A1 SAMHD1 SASH1 SCAMP2 SCD SCN8A SH3BGRL SHOC2 SIK2 SIPA1L1 SIRT1 SIX6 SLC10A7 SLC19A2 SLC25A25 SLC25A37 SLC35B4 SLC35G2 SLC35G3 SLC37A3 SLC38A2 SLC7A1 SLC7A11 SLCO2A1 SMAD2 SMCHD1 SMCR8 SMG1 SNAI2 SORT1 SOX5 SPIRE1 SPRY2 SPTLC3 SRGAP1 SRGN SRPK2 SRSF7 SSX2IP STAG1 STAG2 STAT3 STX2 SUV39H2 TAAR6 TAB2 TAB3 TAF15 TAF2 TBC1D13 TBC1D7 TBL1XR1 TBX4 TCF21 TCF4 TEAD4 TEF TENT4B TERT TFRC TGFBR1 TGFBR3 TGFBRAP1 TGIF2 TIAL1 TIMP1 TM9SF3 TMCC1 TMED4 TMEM132B TMEM14A TMEM192 TMEM45A TMEM64 TMEM94 TMF1 TMPRSS11A TNFRSF11B TNIP1 TNPO1 TNRC6B TOPBP1 TRIM2 TSG101 TSHR TTPAL TUBB TUBB2A TUSC1 TUSC3 TWIST1 UBA2 UBL3 UCHL1 UGT3A1 ULK1 UNC5B USP28 VCAM1 VEGFA WASHC5 WDFY3 WDR72 WIF1 WNT16 WNT2 WNT3A XIAP XPNPEP3 YOD1 ZBTB33 ZBTB4 ZC3HAV1L ZDHHC15 ZEB2 ZFAND6 ZFP36L1 ZFP36L2 ZFP69B ZNF107 ZNF12 ZNF121 ZNF136 ZNF148 ZNF23 ZNF25 ZNF253 ZNF266 ZNF268 ZNF35 ZNF350 ZNF415 ZNF426 ZNF439 ZNF440 ZNF445 ZNF449 ZNF487 ZNF556 ZNF558 ZNF562 ZNF594 ZNF597 ZNF616 ZNF652 ZNF664 ZNF667 ZNF669 ZNF699 ZNF763 ZNF780B ZNF791 ZNF829 ZNF83 ZNF844 ZNF846
Column: mcr-22-0271_table_s5_suppst5.xlsx-hsa-miR-181a-5p-Target_Gene; mcr-22-0271_table_s5_suppst5.xlsx-hsa-miR-181a-5p-Target_Gene_1
Caption: circDDIT4 as miRNA sponge target genes  Click here for additional data file

Genes (113): ACER2 AKT1 APOE ARL15 ATF7IP BLOC1S6 CAV2 CCDC59 CCDC80 CCNL1 CD44 CDK17 CDK7 CEP55 CNEP1R1 COL4A5 COX10 CREBZF CSNK1A1 CSRP2 DDIT4 DDX39B DNAJA4 E2F2 EFHD2 ETNK1 ETS2 FGF2 FICD FKBP14 FLT1 FMC1-LUC7L2 FOXA2 FOXK2 FUT4 FXN GFPT2 GGA3 GNAS GOLIM4 HGF HLA-B HSD17B12 ID2 IGF1 ITGA3 JUNB KDR KMT2A KRT7 LIN54 LUC7L2 MAP3K4 MAPK1 MAPK14 MAPK8 MAPK9 MCCC2 MCOLN2 MECP2 MED6 MET MLF2 MTOR MTRF1L NACC1 NKAPD1 NOL10 OCIAD2 PAK4 PAQR5 PEDS1 PEDS1-UBE2V1 PHF8 PKM PNRC1 PTGS2 QKI RBM43 RGMB RGS17 SGPL1 SLC30A6 SMARCA2 SMYD4 SOCS7 SOD2 STC2 STK11 SYNGR2 TAB2 TAF1D TFAM TMED5 TMEM161B TMEM18 TOR1AIP2 TSPAN3 UBE2V1 UCK2 UNC5C VEGFA VPS33A VTA1 WDR17 WNK2 YAP1 ZDHHC24 ZHX1 ZNF106 ZNF384 ZNF585B ZXDB
Column: mcr-22-0271_table_s5_suppst5.xlsx-hsa-miR-199a-3p-Target_Gene; mcr-22-0271_table_s5_suppst5.xlsx-hsa-miR-199a-3p-Target_Gene_1
Caption: circDDIT4 as miRNA sponge target genes  Click here for additional data file

Genes (178): ABCB1 ACBD7 ACTA1 ACTC1 ADAMTS9 AGO2 AKT1 ANKRD40 AREL1 ARL10 ARPP19 ATP7A B4GALT1 BMI1 BTF3L4 C4orf46 C5orf24 CALHM5 CASP8 CBX4 CCDC141 CCL2 CD164 CD9 CDC5L CDC73 CDCA2 CDK1 CEMIP2 CEP19 CNBP COIL COL4A1 COPS7B CRLF3 CRLS1 CXCL5 DDIT4 DGKB DLC1 DNAJC21 EEF2K EIF5A2 EIF5AL1 EMB FGF2 FNDC3B FOXC1 GALNT8 GEMIN6 HEXIM1 HMBOX1 HMGA2 HMGN1 HNRNPC HOXC8 HOXD12 HSP90AA1 HSPA1B HSPA5 IL15 IL6R ILRUN INHBA KDM5B KIAA1549L KLHL15 KPNA2 LDLR LMAN1 LRP6 LRRC4 LYPLA1 MAK MARCKS MAT1A MCL1 MED13 MEIS1 MFAP3 MIEF1 MLEC MLLT10 MOCS2 MOSMO MPRIP MRPL35 MRRF MSANTD3-TMEFF1 MTA3 MTAP MTMR9 MYADM MYO10 NCAM2 NCK2 NDUFB6 NGDN NHLRC3 NPM3 NUP62 OCRL PBX3 PCDH1 PCMT1 PCNX1 PER2 PFDN2 PHF13 PHLPP1 PNISR PRNP PRRT2 PTP4A3 QSER1 RAB10 RAB31 RFK RNF138 RNF141 RNF41 RUNX3 SAMD8 SC5D SCIMP SCO1 SDC2 SF1 SFT2D2 SIGLEC14 SIX3 SLC25A46 SMOC1 SMR3B SNX24 SOX9 SPNS1 SREBF1 SREK1IP1 STX4 TAB2 TBC1D9 TGFBR2 TGIF1 TIMM10 TMEFF1 TMEM170B TMEM68 TNPO1 TNPO2 TOP2A TOR1AIP1 TP53INP1 TRIM37 TRIM67 TTYH3 TXNIP UBE2Z UHMK1 UTP4 VEGFA VGLL4 WASL WTIP XRCC2 ZBTB18 ZBTB37 ZBTB47 ZBTB8B ZNF324B ZNF354C ZNF431 ZNF460 ZNF573 ZNF703 ZNF724 ZNF740 ZZZ3
Column: mcr-22-0271_table_s5_suppst5.xlsx-hsa-miR-495-3p-Target_Gene; mcr-22-0271_table_s5_suppst5.xlsx-hsa-miR-495-3p-Target_Gene_1
Caption: circDDIT4 as miRNA sponge target genes  Click here for additional data file

Genes (162): ACLY ACVR1C AKT1 ALMS1 ARHGEF26 ARID5B ARPC5 BDNF BMP6 BMP7 BMPR1B BRWD3 BSG BTF3 BTG1 BTN3A3 BUB1B C15orf40 C1orf87 C5orf24 CAMK2N1 CCN1 CCNA2 CCNT2 CD151 CDK6 CDKN1A CHD9 CLPTM1L CSF1R CSNK2A1 CTC1 CXCR2 CYCS DAD1 DCAF16 DDIT4 DDX6 DNHD1 E2F2 EDC3 EFR3B ELP5 ERBB2 ERBB3 ESR1 FKBP5 FOXK1 FOXP1 FRAT2 FUBP1 GINS2 GLIS2 GRB2 H3-3B HDAC4 HDAC6 HIF1A HMGB1 HNRNPA3 HSPA1B HTR2C IBA57 IFT140 IFT54 INSIG1 IRF5 KCTD10 KCTD12 LBP LEMD3 LGALS1 LGALS9 LIN7C LONP2 LRRC1 LRRC20 MAOA MAX MECOM MIS18BP1 MMP14 MTA1 MTCL2 MTDH MTHFR MYCBP MYO6 NCOA1 NET1 NR3C1 NTRK2 NUP214 PDHA1 PDIK1L PEX5 PHACTR4 PIGP PIK3C2A PLK1 PPARA PPM1K PRELID2 PRKACA PTEN PTMS RAB44 RAB5B RAP2B RBL1 RBM39 RBSN RCC2 RCOR1 RGS2 RMND5A RPL24 RPL35A RPS2 RPS4X RPSA SCD SERBP1 SFXN1 SIRT1 SLC2A1 SLC7A5 SNAI1 SP1 SPG11 SRPK1 SRSF7 STX4 TACC1 TBC1D12 TBX3 TCEAL1 TCF7 TET2 TFRC TIAM1 TMED4 TMEM120B TMEM178B TMEM201 TNFRSF10D TPD52L2 TSC22D4 TTC33 UBR5 VAPB VASN VSNL1 WNT1 WWC1 YWHAZ ZMAT5 ZNF217 ZNF431 ZNF460 ZNF646 ZNF662
Column: mcr-22-0271_table_s5_suppst5.xlsx-hsa-miR-22-3p-Target_Gene; mcr-22-0271_table_s5_suppst5.xlsx-hsa-miR-22-3p-Target_Gene_1
Caption: circDDIT4 as miRNA sponge target genes  Click here for additional data file

Genes (164): ACBD7 ACTA1 ACTC1 ADAMTS9 AGO2 ANKRD40 AREL1 ARL10 ARPP19 ATP7A B4GALT1 BTF3L4 C4orf46 C5orf24 CALHM5 CASP8 CBX4 CCDC141 CD164 CD9 CDC5L CDC73 CDCA2 CDK1 CEMIP2 CEP19 CNBP COIL COL4A1 COPS7B CRLF3 CRLS1 CXCL5 DDIT4 DGKB DLC1 DNAJC21 EEF2K EIF5A2 EIF5AL1 EMB FGF2 FNDC3B FOXC1 FOXN2 GALNT8 GEMIN6 HEXIM1 HMBOX1 HMGN1 HNRNPC HOXC8 HOXD12 HSP90AA1 HSPA1B HSPA5 IL15 IL6R ILRUN INHBA KDM5B KIAA1549L KLHL15 KPNA2 LDLR LMAN1 LRP6 LRRC4 LYPLA1 MAK MARCKS MCL1 MED13 MFAP3 MIEF1 MLEC MLLT10 MOCS2 MOSMO MPRIP MRPL35 MRRF MSANTD3-TMEFF1 MTAP MTMR9 MYADM MYO10 NCAM2 NCK2 NDUFB6 NGDN NHLRC3 NPM3 NUP62 OCRL PCDH1 PCMT1 PCNX1 PER2 PFDN2 PHF13 PHLPP1 PNISR PRNP PRRT2 QSER1 RAB10 RAB31 RFK RNF138 RNF141 RNF41 SAMD8 SC5D SCIMP SCO1 SDC2 SF1 SFT2D2 SIGLEC14 SIX3 SLC25A46 SNX24 SPNS1 SREBF1 SREK1IP1 STX4 TAB2 TGFBR2 TGIF1 TIMM10 TMEFF1 TMEM170B TMEM68 TNPO1 TNPO2 TOP2A TOR1AIP1 TP53INP1 TRIM37 TRIM67 TTYH3 TXNIP UBE2Z UHMK1 UTP4 VEGFA VGLL4 WASL WTIP XRCC2 ZBTB18 ZBTB37 ZBTB47 ZBTB8B ZNF324B ZNF354C ZNF431 ZNF460 ZNF573 ZNF703 ZNF724 ZNF740 ZZZ3
Column: mcr-22-0271_table_s5_suppst5.xlsx-hsa-miR-5688-Target_Gene; mcr-22-0271_table_s5_suppst5.xlsx-hsa-miR-5688-Target_Gene_1
Caption: circDDIT4 as miRNA sponge target genes  Click here for additional data file

Genes (250): ABCA5 ACE2 ACHE ACKR3 ACP4 ACSF2 ADAP1 AFAP1 AIFM2 ALG1 ANKRD37 ANO7 APOL1 APOL2 APOL3 APOL6 ARG1 ASPHD2 ATF3 B2M B3GALT4 B4GALT5 BCAS1 BCL3 BHLHE40 BICDL1 BIRC3 BORCS6 BST2 C1orf122 C3 C9orf72 CAD CAPG CAPN8 CARD9 CBLN2 CCDC186 CCL5 CD200 CDKN2A CDKN2B CEBPB CEBPD CFAP54 CFAP69 CFB CHCHD10 CHN2 CITED2 CLEC2D CLK1 CMPK2 COL17A1 COX19 CP CREBRF CSAG3 CXCL10 CXCL11 CXCR4 CYP26A1 CYP3A5 DAPK2 DDX60 DDX60L DHX58 DOK1 DPYD EIF3C ELAVL1 ELF3 ELMO1 EMP1 ERO1A FAM43A FBN1 FGD4 FOLR1 FOS FRMD4B FXYD3 GAL3ST4 GALNT12 GBP1 GBP2 GBP3 GDF15 GNG13 GPER1 GPR146 GSN H1-0 H1-2 H2AC6 H2BC5 HELZ2 HERC5 HERC6 HILPDA HPS3 HSH2D ID1 ID2 IER5 IFI27 IFI35 IFI44 IFI44L IFI6 IFIH1 IFIT1 IFIT2 IFIT3 IFIT5 IL15 IL17REL IL32 IRF1 IRF2BP2 IRF7 IRF9 ISG15 ISG20 JAK2 JUNB KCTD10 KLF3 KLF4 KRT10 KRT6C LCN2 LGALS4 LIPH LMO7 LRRN1 LY6G6C MAGEA2B MAGED4B MALT1 MKNK2 MLLT3 MMP16 MT-CYB MXD1 MYBBP1A MYBPC1 NECAP2 NEDD9 NEU1 NEU4 NFKBIZ NMI NPHP3 NPIPA9 NUPR1 OAS1 OAS2 OAS3 OASL OPTN OTUD1 PARP14 PATL2 PCDH12 PDPK1 PDXP PELI1 PER1 PFKFB4 PGC PHF1 PHLDA3 PI3 PIGR PLAAT4 PLCG2 PLEKHA4 PLSCR1 PLXNA2 PMAIP1 PNRC1 POFUT4 PPP1R3B PPP2R5B PPRC1 PRR15 RAB27B RAET1L RDH10 RELB RIGI RIOK3 ROCK2 RSAD2 RSPH3 RUFY4 S100A14 S100P SAMD9 SAT1 SCNN1G SDCBP2 SECTM1 SH3KBP1 SLC29A1 SLC2A13 SLC44A4 SLC6A12 SLFN5 SLFNL1 SLPI SMIM14 SOX9 SP100 SP140L SP6 SSC5D STARD4 STX19 SYTL2 TDRD7 TFF1 TM4SF18 TMEM238 TMTC1 TNC TNFAIP3 TNFSF10 TRANK1 TRIM22 TRIM29 TSPAN1 TSPAN15 TWNK UBA6 UBA7 UBE3B UFSP2 USP54 WDR44 WNT10B WSB1 XAF1 ZBTB10 ZC3HAV1 ZFAND2A ZFP36L2 ZNFX1 ZNRF2
Column: mcr-22-0271_table_s6_suppst6.xlsx-si-ELAVL1-name
Caption: RNA-seq data  Click here for additional data file

Genes (201): ACE2 ACHE ACKR3 ACOX3 ACP4 ACSF2 ACSS3 ADAP1 AFAP1 AIFM2 ANKRD37 APOL1 APOL2 APOL3 APOL6 ARG1 ARHGEF37 AURKC B2M B3GALT4 B4GALT5 BBC3 BCAS1 BCL2L14 BCL3 BHLHE40 BICDL1 BIRC3 BST2 CAPG CAPN8 CARD9 CBLN2 CCL5 CD200 CDHR2 CDKN2A CDKN2B CEBPB CEBPD CHCHD10 CHN2 CITED2 CMPK2 COL17A1 COX19 CP CSAG2 CXCL10 CXCL11 CYP3A5 DAPK2 DDX60 DDX60L DHX58 DIO3 DTX3L ELF3 EMP1 EPAS1 FAM177B FAM43A FBN1 FKBP7 FOS FXYD3 GAL3ST4 GALNT12 GBP1 GBP2 GBP3 GDF15 GPER1 GPR146 GSN H1-0 H1-2 H2BC26 H2BC5 HELZ2 HERC5 HILPDA HPGD ID1 ID2 IER5 IFI27 IFI35 IFI44 IFI44L IFI6 IFIH1 IFIT1 IFIT2 IFIT3 IFIT5 IFITM3 IGFBP5 IL15 IL17REL IP6K3 IRF1 IRF7 IRF9 ISG15 ISG20 JAK2 JUNB KCTD10 KLF4 KRT10 KRT6C LCN2 LIPH LRRN1 MAFF MALT1 MANEA MKNK2 MMP16 MT-ATP8 MXD1 MYBPC1 NEDD9 NFKBIZ NMI NPAS2 NUPR1 OAS1 OAS2 OAS3 OASL OPTN OTUD1 PARP14 PARP9 PATL2 PDXP PER1 PGC PI3 PIGR PLAAT4 PLCG2 PLSCR1 PLXNA2 POFUT4 PPP1R15A PPP1R3B PRR15 PSMB9 RAB27B RAET1L RASGRF2 RDH10 RIGI RSAD2 RUFY4 S100A14 S100P SAMD9 SAR1A SAT1 SCNN1G SDCBP2 SECTM1 SLC2A13 SLFN5 SLPI SMIM11 SMIM14 SP100 SP140L SP6 SSC5D SUSD5 SYT4 SYTL2 TFF1 TMEM178A TMEM238 TMTC1 TNC TNFAIP3 TNFSF10 TRANK1 TRIM22 TSPAN1 TSPAN15 U2AF1 UBA7 UBE3B UFSP2 USP54 XAF1 ZBTB10 ZC3HAV1 ZFAND2A ZFP36L2 ZNF124 ZNFX1
Column: mcr-22-0271_table_s6_suppst6.xlsx-circDDIT4-mut_464-815-name
Caption: RNA-seq data  Click here for additional data file

Paper: PMC10690048 (part 2 of 2)
